Paper: PMC11347359
Source: Rummagene, which extracts columns of genes from supplementary tables. Genes are given as human symbols even where the study used another organism, and not in the table's order.

Column: 41375_2024_2345_MOESM2_ESM.xlsx-Screen_Data_related_to_Fig_1-Unnamed_0
Genes (70): CCNF, FBXO48, FBXO33, FBXW5, FBXO24, FBXO3, FBXO44, FBXO47, FBXL15, FBXO8, FBXL2, FBXO31, FBXO9, FBXW7, FBXO4, FBXL13, FBXW11, FBXW9, FBXO39, FBXO22, ECT2L, KDM2B, SKP2, FBXO30, FBXO43, FBXO32, FBXO16, FBXO10, FBXW2, FBXL20, FBXW10, BTRC, FBXO42, FBH1, FBXO38, FBXO21, KDM2A, FBXO45, FBXL12, FBXO7, FBXO5, FBXL17, FBXW4, LMO7, FBXO41, FBXO17, FBXO46, FBXO11, FBXL19, FBXO34, FBXL18, FBXL6, FBXL3, FBXO28, FBXL16, FBXL8, FBXO36, FBXW12, FBXL4, FBXW8, FBXL14, FBXO25, FBXO2, FBXO6, FBXO27, FBXL5, FBXO40, FBXL22, FBXO15, FBXL7
